Paper: PMC10197625
Source: Rummagene, which extracts columns of genes from supplementary tables. Genes are given as human symbols even where the study used another organism, and not in the table's order.

Column: media-2.xlsx-Sheet1-id
Caption: in Acute Lymphocytic Leukemia (ALL) cells as a potential regulator of maphosphamide sensitivity ((23), **table S1**
Genes (61): SMNDC1 PPM1D UBE2H RAD9A FBXO38 RAD17 RB1CC1 ERCC4 LYL1 KIF18A XPA UBE2D3 CCAR1 SLF1 RANBP9 TRAF2 UVSSA GCLC HUS1 FANCF FAAP24 UBE2T TRIR ATR WSB1 FBLN7 BRIP1 YPEL5 HELQ WDR26 FANCA RNF8 UBE2G1 DCAF8 RAD18 SNRNP40 CPPED1 FANCE CFAP20 DYRK1A FAAP20 NFRKB TGFBR2 EXO1 SLX4IP BCL2 FANCL ERCC5 ERCC1 FANCG POLH RAD1 FANCM LIN37 TXNDC17 FANCD2 FIRRM LMO2 INTS15 FANCB BIRC2
